Paper: PMC12343967
Gene lists read by software from the paper's tables and supplementary files (Rummagene). Names were converted to human gene symbols, whatever the organism studied; row order is not kept.

Column: 42003_2025_8554_MOESM2_ESM.pdf-9-Unnamed_0
Genes (14): C7, C2, TBL1XR1, C5, NUCLEOLIN, C6, C12orf57, SUPT20H, PLAC8, C3, POLR3H, BBS9, C4A, C9
